Paper: PMC8963492
Gene lists read by software from the paper's tables and supplementary files (Rummagene). Names were converted to human gene symbols, whatever the organism studied; row order is not kept.

Column: Table_1.DOCX-1-Target_antigen
Caption: Detailed methodology is available in **Supplementary Material**  Click here for additional data file
Genes (12): ABCA1, ABCG1, CCL2, CD163, CD68, IL10, IL6, MMP2, MMP8, MMP9, TLR2, TLR4
